Paper: PMC11607895 (part 3 of 3)
Source: Rummagene, which extracts columns of genes from supplementary tables. Genes are given as human symbols even where the study used another organism, and not in the table's order.

Column: 12863_2024_1284_MOESM8_ESM.xlsx-TOP20_up-Table_ST3_Shared_DEGs_of_subset_A_and_B_TOP20_upregulated
Genes (11): ENO4, FOXJ1, IL1R1, MAGI2, MAK, PLA2G2C, POU2AF3, RIBC2, RIPPLY1, TTC22, UBXN10

Column: 12863_2024_1284_MOESM8_ESM.xlsx-TOP20_up-Unnamed_1
Genes (12): ALDOB, ARHGAP24, BAAT, HMGCS2, HPGD, ITGA4, LKAAEAR1, MAP3K15, RORC, RSPH1, SLC5A1, SLC6A12

Column: 12863_2024_1284_MOESM8_ESM.xlsx-TOP20_up-Unnamed_2
Genes (8): ACE2, CERKL, DAW1, DNAJB13, GAS2L2, PIGR, PPP1R1B, SYT13

Column: 12863_2024_1284_MOESM8_ESM.xlsx-TOP20_down-Table_ST3_Shared_DEGs_of_Subset_A_and_Subset_B_TOP20_downregulated
Genes (8): ADGRF4, CAPN14, DHRS2, IFIT1, IL7R, NGF, ODAPH, SULF1

Column: 12863_2024_1284_MOESM8_ESM.xlsx-TOP20_down-Unnamed_1
Genes (9): CRLF1, GNGT1, HRH1, KCNG1, MMP13, NOG, PDLIM3, SLC43A3, TFPI2

Column: 12863_2024_1284_MOESM8_ESM.xlsx-TOP20_down-Unnamed_2
Genes (11): ANKRD1, BNC1, CD38, COL15A1, CSF2, GPR87, IGSF23, KRT25, KRT27, SERPINE1, SPINK6

Column: 12863_2024_1284_MOESM21_ESM.xlsx-total_DEGs-Unnamed_0
Genes (419): ABCA8, ABCB11, ABI3BP, ACOT12, ACSL1, ACTN1, ADAM11, ADAMTS2, ADCY3, ADD2, ADRA1B, ADRB2, AFP, AGBL3, AK7, AKAP12, ALDOB, ANGPTL4, ANKRD1, ANKRD66, ANO4, ANXA13, ANXA6, APCDD1L, ARHGEF39, ASPM, ATAD2, ATAD5, BAAT, BAIAP2L2, BCAT1, BDH2, BEGAIN, BGN, BIRC5, BLM, BRCA1, BRIP1, BUB1, BUB1B, CA1, CARD9, CC2D2A, CCDC150, CCDC80, CCL5, CCN1, CCNA2, CCNB2, CCNB3, CCNE2, CCNF, CD109, CDC20, CDC25C, CDC42EP5, CDC45, CDC6, CDCA2, CDCA3, CDCA8, CDK1, CDKN3, CDT1, CENPA, CENPE, CENPF, CENPH, CENPI, CENPK, CENPL, CENPM, CENPN, CENPT, CENPW, CEP55, CFAP100, CHAF1A, CHD5, CHDH, CHEK1, CHGB, CHRNA3, CHST7, CHTF18, CIT, CKAP2L, CLDN19, CLDN8, CLSPN, CNKSR2, COL5A2, CP, CPNE7, CPNE8, CPVL, CRACR2B, CSF2, CST7, CYP1A1, CYP1A2, CYP39A1, DACH1, DAPK1, DCDC2, DCK, DCLK2, DDIAS, DEPDC1, DEPDC1B, DLGAP5, DNA2, DNAAF11, DNAH1, DNAH5, DNM3, DPEP1, DSCAML1, DSCC1, DSG1, DSN1, DTL, E2F7, ECT2, EFNB2, EGR3, EME1, ERCC6L, ESCO2, ESPL1, EXO1, F7, FADS2, FAM241A, FANCB, FANCC, FANCD2, FANCI, FANCM, FBXO5, FGGY, FGL1, FOSL1, FOXM1, FREM2, FSTL1, FXYD6, GAS2L3, GCNT1, GINS1, GINS4, GLI1, GM2A, GPR18, GPR19, GRIN2C, GSDME, GTSE1, H1-2, H2AC6, H2AX, H2AZ1, HABP2, HAO2, HASPIN, HAVCR1, HCAR1, HELLS, HMGB2, HMGCS1, HMGCS2, HMMR, HORMAD2, HOXB8, HPGD, HTR1B, IDI1, IL13RA2, IL1B, IL22RA1, IQGAP3, ITPRID2, KANK4, KCNIP2, KCNJ14, KIF11, KIF14, KIF15, KIF18B, KIF20A, KIF22, KIF23, KIF2C, KIF4A, KIFC1, KLF4, KLHL34, KNL1, KNTC1, KRT80, KSR2, LAPTM5, LCTL, LDLR, LIPG, LIX1L, LMCD1, LMNB1, LMO1, LONRF3, LOX, LOXL1, LRR1, LRRC8C, LSAMP, LSS, MAB21L3, MAD2L1, MAP3K15, MAP7D2, MATN4, MCC, MCM2, MCM3, MCM4, MCM5, MCUB, ME3, MELK, MGAT4C, MGAT5B, MIS18A, MMP9, MSS51, MTFR2, MTHFD2, MTUS2, MXD3, MYB, MYBL1, MYBL2, MYO7B, NCAPG, NCAPG2, NCAPH, NDC80, NDNF, NEK2, NEK6, NEMP1, NID2, NOS2, NOTUM, NR1H4, NR3C2, NRAP, NUF2, OIP5, OLFML3, ORC1, ORC6, OSGIN1, OSMR, P4HA3, PACRG, PAICS, PALM2AKAP2, PAMR1, PARPBP, PBK, PCDHB6, PCLAF, PCNA, PDGFRA, PEBP4, PID1, PKLR, PLA2G3, PLCE1, PLCL2, PLK1, PLK4, PMCH, POLE, POLQ, PPP1R1A, PPRC1, PRC1, PRR11, PRRG4, PRSS23, PSMC3IP, PTPRZ1, PTTG1, RAD51, RAD51AP1, RAD54B, RAD54L, RAPGEFL1, RASSF9, RBM44, RECQL4, REXO5, RFC3, RGS14, RGS20, RHBDL3, RHOB, RINL, RIPOR2, RMI2, RNASEH2C, RORA, RORC, RSKR, RSPH1, RTKN2, RUMY1, RUNDC3B, RUNX2, SACK1D, SACK1E, SACS, SAMD14, SAPCD2, SASS6, SCNN1B, SCNN1G, SEC31B, SEMA3B, SERPINF2, SGO1, SHCBP1, SHISA8, SHOX2, SIGLEC1, SKA3, SLC10A2, SLC12A5, SLC23A1, SLC28A3, SLC30A4, SLC39A12, SLC4A5, SLC5A1, SLC5A3, SLC6A13, SLC9C2, SMC2, SNAI2, SOCS3, SPC24, SPC25, SPDL1, SPEG, SPINK5, SPMIP1, SPSB4, STK31, STMN1, STOX1, STX11, STX1B, SUV39H1, SYNGR4, SYT13, TACC3, TCEA3, TENM2, TENM4, TFPI2, TGFB2, TGIF2, TGM2, TIAM1, TIMP3, TK1, TMED6, TMEM116, TMEM52B, TMEM74, TMPRSS12, TONSL, TOP2A, TPD52L1, TPRG1, TPX2, TRAIP, TSPAN1, TSSK2, TTK, TUB, TUBA1B, TUBB, TUBB2B, TUBB4B, UBE2C, UBQLN1, UCMA, UHRF1, UNG, VIL1, VIM, VSIR, VWA3B, WDR62, WDR64, WNT3, ZACN, ZBED2, ZC3H12D, ZCCHC12, ZFR2, ZMYND15, ZNF132, ZNF503, ZNF704, ZPLD1, ZWILCH

Column: 12863_2024_1284_MOESM21_ESM.xlsx-total_DEGs-Unnamed_1
Genes (503): A4GALT, AADAT, ABCC2, ABTB3, ACACB, ACP5, ACSBG2, ACSL5, ACTN3, ADAMDEC1, ADARB1, ADGRF4, ADGRL1, ADH4, AFAP1L1, AFAP1L2, AGR2, AHR, AHRR, AIF1L, AKNAD1, ALPL, ANK1, ANKS6, APOL5, APP, ARHGEF10L, ARHGEF6, ARL4C, ARMC12, ARMC3, ARRDC3, ARRDC4, ARSL, ASIC1, ATOSA, ATP2B4, AVIL, AVPR2, AXIN2, BATF2, BMF, BMP2, BNC1, BPGM, BPI, BPIFB6, C11orf16, C5orf58, CA12, CA2, CA4, CABCOCO1, CACNA2D3, CACNG1, CACNG4, CADPS2, CAMK1D, CAMK2B, CAND2, CAPN14, CAPS, CARHSP1, CARMIL2, CASP12, CCDC160, CCDC192, CCL20, CCN2, CD70, CDH17, CDKL1, CEND1, CFAP61, CFAP69, CFTR, CGREF1, CIART, CITED4, CKB, CLEC2L, CLEC7A, CLIC2, CLMN, CLXN, CMPK2, CNGA1, CNIH2, COG5, COL16A1, COL18A1, COL5A3, CPAMD8, CRACDL, CRLF1, CRY2, CRYBA4, CSF1, CTSD, CTSE, CTSK, CTSW, CXCR4, CYP21A2, CYP24A1, CYP26A1, CYP27C1, DACT3, DDIT4, DEPTOR, DHDH, DISC1, DLG2, DLL4, DNAH2, DNAI4, DNAJB5, DOCK3, DOCK8, DRC7, DSEL, DTX4, DUSP2, DUSP26, DZIP1, E2F2, EEPD1, EFHC1, EGF, EGFLAM, EHD3, EML1, EMP1, EMX2, ENO4, ENOSF1, EPHA6, EPHX2, EPS8L3, ESPN, EVA1C, EVC, EVX1, EXOC3L4, FAM117B, FAM131C, FAM167A, FAM171A2, FAM222A, FBLIM1, FBXO16, FGF1, FGFBP1, FN1, FOSB, FOXN3, FRY, FSCN2, G0S2, GABBR2, GABRA3, GABRP, GAL3ST4, GALNT10, GALNT16, GALNT6, GARIN5A, GATA6, GDF1, GDPD2, GDPD5, GFRA1, GGT1, GIP, GLDC, GLUL, GPC3, GPR157, GPR4, GPX2, GPX3, HCAR2, HCN4, HENMT1, HERC5, HEYL, HMCN1, HNF4A, HOMER3, HPCAL4, HPSE, HRCT1, HS6ST2, HSPB8, HTR1D, HTR7, ID4, IDO2, IFI35, IFIT1, IGSF23, IHH, IL10RA, IL1A, IL7R, INHBB, INKA2, IRF5, ISG15, ITGA5, ITGA7, ITPR1, IVNS1ABP, JAG1, KAT2B, KCNG1, KCNG3, KCNJ15, KCNJ16, KCNJ2, KCTD21, KDM5B, KIAA0513, KIAA1755, KIF27, KLF15, KLF2, KLHL24, KLHL26, KLHL40, KLHL6, KRT25, KRT27, KY, LAMA3, LAMB3, LCK, LGR6, LHX1, LIMCH1, LMO7, LRAT, LRRC14B, LY6G6F, LYPD6, MAN1C1, MAP3K21, MAPK8IP2, MAT1A, MBNL3, MDH1B, MED12L, MEGF6, MEIOB, MEOX1, MEST, METTL24, MFAP3L, MICALL2, MMP14, MOCOS, MPP7, MSC, MSRB2, MT1E, MT2A, MX1, MXD4, MYH16, MYLK, MYO3A, MYO7A, NAALAD2, NBR1, NCKAP5, NDRG2, NEBL, NECAB3, NEDD9, NEIL3, NEK11, NEURL1B, NEURL3, NEUROG2, NFATC2, NFIX, NOL4L, NOTCH3, NPAS2, NPC1L1, NPTX2, NREP, NRTN, NRXN2, NUB1, NXPH2, OASL, OLFM3, OLFML2A, OLFML2B, ORAI2, OSCP1, P2RX2, P2RX6, PALD1, PALLD, PALM3, PARVB, PAX6, PC, PCDHB16, PDE1A, PDE4B, PDE7A, PDGFD, PDIA5, PDLIM3, PEG10, PIF1, PIK3R5, PIP5KL1, PIR, PITX1, PIWIL4, PLAAT4, PLAU, PLEKHS1, PLXNA4, PLXNC1, PMAIP1, PMEPA1, PMP22, PON3, POU2AF1, POU2F3, POU3F2, PPM1E, PPM1K, PPP1R14C, PPP1R16B, PPP2R2A, PPP4R4, PRDM1, PROM1, PRRT4, PRSS12, PSMB8, PSMB9, PSTPIP1, PTGER4, PTGR1, PTH1R, PTHLH, PTPRE, PTPRU, QPCT, RAB37, RALGAPA2, RAP1GAP2, RARRES2, RASA3, RASGRF2, RASGRP1, RASSF10, RASSF2, RBMX, RBP4, RDH16, RERG, RET, RFLNB, RGMA, RHOU, RIMBP2, RIPOR3, RIPPLY1, RLBP1, RNF183, RNF212B, RNF213, ROBO3, RTKN, RUFY4, SAMTOR, SCGN, SCN2B, SELENOM, SEMA7A, SERPINB10, SERPINB9, SFTA2, SH2D4A, SLC12A2, SLC13A2, SLC16A3, SLC1A4, SLC22A11, SLC22A12, SLC22A2, SLC22A3, SLC24A2, SLC26A4, SLC2A3, SLC30A1, SLC37A1, SLC38A2, SLC40A1, SLC43A3, SLC44A2, SLC4A11, SLC60A1, SLC6A12, SLC9A9, SLCO2B1, SLIT1, SLIT3, SLITRK4, SNCG, SORCS2, SPINK6, SPTBN2, SRCIN1, SRMS, SSC5D, SSTR1, SSX2IP, STARD10, STK17A, STK32C, SULF1, SUSD2, SYCP2, SYN2, SYNPO, SYNPO2L, SYT12, SYT7, TAC3, TAGAP, TBKBP1, TBXAS1, TCF7L1, TCP11L2, TENT5A, TET1, TFCP2L1, TGFBI, TIGIT, TIMP1, TMEM150A, TMEM163, TMEM171, TMEM232, TMEM63C, TMEM86A, TMOD1, TMPRSS11F, TMPRSS6, TNFRSF1B, TNFSF13, TNNI2, TP53I3, TRIM14, TRPA1, TRPM4, TSPAN13, TSPAN15, TSPAN2, TSPAN32, TSPAN33, TST, TTYH2, TXNIP, UBE2QL1, UBXN10, UGT8, UNC45B, UNC5B, USH1C, VAV1, VDR, VGLL1, VLDLR, VNN1, VWA2, VWF, WIPF1, WNT4, WNT5A, WNT5B, YBX2, ZBTB7C, ZCCHC24, ZDHHC22, ZEB1, ZFHX4, ZNF185, ZNF285, ZNF296, ZNF404, ZNF461, ZNF599, ZNF791

Column: 12863_2024_1284_MOESM21_ESM.xlsx-total_DEGs-Unnamed_2
Genes (222): AASDH, AASS, ABCA1, ABCB4, ACE2, ACP3, ADAM28, ADAMTS12, ADGRG3, AFF3, ALDH1A3, ALOX15B, AMIGO2, ANKRD55, ANLN, APBB1, AQP2, ARMH4, ASPNAT, ATG10, ATP10B, ATRNL1, AUNIP, B3GALT5, BAMBI, BASP1, BLNK, BRSK1, C17orf58, C1QL3, C1R, CALHM1, CAPN13, CCDC88A, CCL2, CD302, CD40, CD86, CELF4, CENPU, CERS3, CES2, CIDEB, CKMT1A, CLDN16, CNN2, COL12A1, COL3A1, COPZ2, CTNND2, CXCL10, CYBRD1, DAPK2, DGAT2, DHRS9, DHX58, DNAAF4, E2F8, EBF4, EDIL3, EIF4E3, ELAPOR2, ELFN1, ENO2, ENPEP, EPHX1, ETV7, EXOC3L1, FABP1, FABP3, FADS6, FAM114A1, FAM78B, FAR2, FMO4, FSCN1, FST, FSTL4, GABRG1, GALNT12, GAS6, GBP1, GEM, GHR, GJB2, GJC1, GLT1D1, GPA33, GPRC5B, GRHL3, GRID2IP, GRIP2, GRK4, GRK5, GRM8, GSC2, GUCY1B1, HECW1, HOXB5, HOXD10, HOXD3, HOXD4, HOXD9, HRH1, IDO1, IFIT3, IGFBP4, IGSF22, IL1R1, JAM3, JPH1, KCNK6, KHDRBS3, KIF17, KIF1A, LARP6, LBH, LBP, LONRF2, LRP12, LURAP1, MAF, MAPK4, MAPRE2, MCF2L, MERTK, MGAM2, MGST1, MLPH, MMP13, MPP2, MSX2, MTSS1, NECTIN4, NLRC5, NMB, NOG, NOVA1, NPR3, NR2F1, NRP1, PACSIN1, PAK6, PALS1, PALS2, PAQR7, PARP15, PCOLCE, PCSK6, PDE7B, PECR, PGLYRP1, PHETA2, PHKA2, PIMREG, PINLYP, PLA2G2C, PLCXD3, PLEK, PLEKHG1, PPDPFL, PPP1R3C, PRRX2, PYGO1, RAB27B, RAD21L1, RANBP3L, RASGRP2, RCN1, REPS2, RGS2, RHOJ, RIBC2, RIPPLY3, RNF128, RSAD2, SBSN, SBSPON, SCTR, SCUBE3, SEC16B, SELENOP, SERPINE1, SGCE, SGK2, SH3TC2, SHC4, SLC15A2, SLC16A14, SLC16A6, SLC22A13, SLC22A17, SLC2A12, SLC38A11, SLC38A5, SLC7A8, SLIT2, SP5, ST6GALNAC2, STARD8, STAT4, STEAP1, STRA6, TCF25, TMEM184A, TMPRSS13, TNFRSF14, TNIP3, TRIL, TRIM46, TRIM9, TSHZ2, TSPAN5, TTC39B, TTLL7, UCP2, UGT1A6, VEPH1, VIT, VWDE, ZNF135, ZNF8

Column: 12863_2024_1284_MOESM21_ESM.xlsx-upregulated-Unnamed_0
Genes (92): ABCA8, ABCB11, ABI3BP, ACSL1, ADRA1B, AFP, AGBL3, AK7, ALDOB, ANGPTL4, ANXA13, APCDD1L, ATG10, BAAT, BAIAP2L2, BDH2, CA1, CARD9, CC2D2A, CFAP100, CHDH, CHGB, CLDN8, CPVL, DNAH1, DNAH5, DNM3, DPEP1, DSCAML1, DSG1, F7, FGGY, GPR18, GRHL3, HABP2, HAO2, HCAR1, HMGCS2, HPGD, IL22RA1, ITPRID2, KCNIP2, KLF4, LAPTM5, LONRF3, MAB21L3, MAP3K15, MAP7D2, MSS51, MYO7B, NR1H4, NR3C2, NRAP, PACRG, PEBP4, PINLYP, PKLR, PPP1R1A, RAB27B, RAPGEFL1, RGS14, RINL, RORC, RSPH1, RUNDC3B, SACK1E, SEMA3B, SERPINF2, SIGLEC1, SLC10A2, SLC23A1, SLC28A3, SLC39A12, SLC5A1, SLC6A13, SYT13, TCEA3, TENM2, TGM2, TMED6, TMEM116, TMEM52B, TMPRSS12, TPRG1, TSPAN1, VIL1, VSIR, VWA3B, ZC3H12D, ZFR2, ZNF503, ZNF704

Column: 12863_2024_1284_MOESM21_ESM.xlsx-upregulated-Unnamed_1
Genes (356): A4GALT, AADAT, ABTB3, ACACB, ACP5, ACSBG2, ACTN3, ADAMDEC1, ADARB1, ADGRF4, ADGRG3, ADGRL1, ADH4, AFAP1L1, AFAP1L2, AFF3, AGR2, AHR, AHRR, AKNAD1, ANK1, ANKS6, APP, ARHGEF10L, ARL4C, ARMC12, ARMC3, ARRDC3, ARRDC4, ARSL, ATOSA, ATP2B4, AVIL, AXIN2, BMF, BMP2, BNC1, BPGM, BPI, BPIFB6, C11orf16, CA12, CA2, CA4, CABCOCO1, CACNA2D3, CACNG1, CACNG4, CADPS2, CAND2, CAPN14, CAPS, CARHSP1, CCDC160, CCDC192, CDH17, CDKL1, CFAP61, CFAP69, CFTR, CITED4, CLEC2L, CLEC7A, CLMN, CLXN, CNIH2, COG5, COL16A1, COL18A1, CPAMD8, CRACDL, CRLF1, CRY2, CRYBA4, CTSD, CTSK, CTSW, CXCR4, CYP21A2, CYP27C1, DACT3, DDIT4, DEPTOR, DHDH, DISC1, DLG2, DLL4, DNAH2, DNAI4, DNAJB5, DOCK3, DOCK8, DRC7, DUSP2, DUSP26, EEPD1, EFHC1, EGF, EHD3, EML1, EMX2, ENO4, ENOSF1, EPHA6, EPHX2, ESPN, EVC, FAM114A1, FAM117B, FAM131C, FAM167A, FAM171A2, FAM222A, FBLIM1, FBXO16, FGF1, FN1, FOSB, FOXN3, FRY, FSCN2, G0S2, GABBR2, GABRA3, GABRP, GAL3ST4, GALNT10, GALNT16, GALNT6, GARIN5A, GDF1, GDPD5, GEM, GGT1, GIP, GLDC, GLUL, GPC3, GPR157, GPX3, HCN4, HEYL, HMCN1, HNF4A, HOMER3, HPCAL4, HRH1, HS6ST2, HSPB8, HTR1D, HTR7, ID4, IGSF23, IHH, IL10RA, IL1A, INHBB, IRF5, ITGA5, ITGA7, IVNS1ABP, JAG1, KAT2B, KCNG1, KCNJ15, KCTD21, KDM5B, KIAA0513, KIAA1755, KLF2, KLHL24, KLHL26, KLHL40, KLHL6, KRT25, KRT27, KY, LAMA3, LAMB3, LGR6, LHX1, LIMCH1, LRAT, LRRC14B, LY6G6F, MAN1C1, MAPK8IP2, MDH1B, MED12L, MEGF6, MEOX1, METTL24, MFAP3L, MICALL2, MMP13, MMP14, MOCOS, MPP7, MSRB2, MXD4, MYH16, MYO7A, NAALAD2, NCKAP5, NDRG2, NECAB3, NEDD9, NEK11, NEUROG2, NFATC2, NOL4L, NOTCH3, NPAS2, NPC1L1, NPTX2, NREP, NRTN, NRXN2, OLFML2B, ORAI2, OSCP1, P2RX6, PALD1, PALLD, PAX6, PC, PCDHB16, PDE1A, PDE7A, PDGFD, PDIA5, PDLIM3, PITX1, PLEKHS1, PMAIP1, PMEPA1, PON3, POU2AF1, POU2F3, PPP1R14C, PPP1R16B, PPP2R2A, PPP4R4, PRDM1, PROM1, PRRX2, PRSS12, PTGER4, PTH1R, PTHLH, PTPRE, PTPRU, QPCT, RALGAPA2, RAP1GAP2, RARRES2, RASA3, RASGRF2, RASGRP1, RASSF10, RASSF2, RBP4, RDH16, RERG, RET, RGMA, RGS2, RHOU, RIMBP2, RIPPLY1, RLBP1, RNF183, RNF212B, ROBO3, RUFY4, SAMTOR, SEMA7A, SERPINB10, SERPINE1, SLC12A2, SLC13A2, SLC16A14, SLC16A3, SLC1A4, SLC22A11, SLC22A12, SLC22A2, SLC22A3, SLC24A2, SLC26A4, SLC37A1, SLC38A2, SLC40A1, SLC43A3, SLC4A11, SLC9A9, SLCO2B1, SLIT1, SLIT3, SNCG, SORCS2, SPTBN2, SRCIN1, SRMS, SSC5D, SSX2IP, STARD10, SYN2, SYNPO, SYNPO2L, SYT12, SYT7, TAGAP, TBKBP1, TCF7L1, TCP11L2, TENT5A, TET1, TFCP2L1, TGFBI, TIGIT, TMEM150A, TMEM163, TMEM232, TMEM63C, TMEM86A, TMPRSS6, TNNI2, TRPA1, TRPM4, TSPAN13, TSPAN15, TSPAN32, TSPAN33, TST, TXNIP, UBXN10, UNC45B, UNC5B, USH1C, VDR, VLDLR, VNN1, VWA2, VWF, WIPF1, WNT4, WNT5A, WNT5B, ZBTB7C, ZDHHC22, ZNF185, ZNF285, ZNF404, ZNF461, ZNF791

Column: 12863_2024_1284_MOESM21_ESM.xlsx-upregulated-Unnamed_2
Genes (76): ABCA1, ABCB4, ACE2, ADAM28, ADAMTS12, ANKRD55, ARMH4, ATP10B, BAMBI, BLNK, BRSK1, C17orf58, CAPN13, CD86, CERS3, CES2, CIDEB, COL3A1, DHRS9, ELFN1, EPHX1, FABP1, FAM78B, FMO4, FSTL4, GALNT12, GPA33, GRID2IP, GRK4, GRK5, GUCY1B1, IGSF22, IL1R1, KIF17, LBH, MAF, MCF2L, MERTK, MPP2, MTSS1, NECTIN4, NMB, NPR3, NR2F1, PAK6, PLA2G2C, PLCXD3, PLEK, PLEKHG1, PPDPFL, PPP1R3C, RANBP3L, REPS2, RIBC2, SBSN, SCTR, SEC16B, SELENOP, SGK2, SHC4, SLC15A2, SLC22A13, SLC2A12, SLC38A11, SLC7A8, ST6GALNAC2, STARD8, STEAP1, TCF25, TMEM184A, TRIL, TRIM46, TRIM9, TSHZ2, TSPAN5, VIT

Column: 12863_2024_1284_MOESM21_ESM.xlsx-downregulated-Unnamed_0
Genes (341): ACOT12, ACTN1, ADAM11, ADAMTS2, ADCY3, ADD2, ADGRG3, ADRB2, AFF3, AKAP12, ANKRD1, ANKRD66, ANO4, ANXA6, ARHGEF39, ASPM, ATAD2, ATAD5, BCAT1, BEGAIN, BGN, BIRC5, BLM, BRCA1, BRIP1, BUB1, BUB1B, CCDC150, CCDC80, CCL5, CCN1, CCNA2, CCNB2, CCNB3, CCNE2, CCNF, CD109, CDC20, CDC25C, CDC42EP5, CDC45, CDC6, CDCA2, CDCA3, CDCA8, CDK1, CDKN3, CDT1, CENPA, CENPE, CENPF, CENPH, CENPI, CENPK, CENPL, CENPM, CENPN, CENPT, CENPW, CEP55, CHAF1A, CHD5, CHEK1, CHRNA3, CHST7, CHTF18, CIT, CKAP2L, CLDN19, CLSPN, CNKSR2, COL5A2, CP, CPNE7, CPNE8, CRACR2B, CSF2, CST7, CYP1A1, CYP1A2, CYP39A1, DACH1, DAPK1, DCDC2, DCK, DCLK2, DDIAS, DEPDC1, DEPDC1B, DLGAP5, DNA2, DNAAF11, DSCC1, DSN1, DTL, E2F7, ECT2, EFNB2, EGR3, EME1, ERCC6L, ESCO2, ESPL1, EXO1, FADS2, FAM114A1, FAM241A, FANCB, FANCC, FANCD2, FANCI, FANCM, FBXO5, FGL1, FOSL1, FOXM1, FREM2, FSTL1, FXYD6, GAS2L3, GCNT1, GEM, GINS1, GINS4, GLI1, GM2A, GPR19, GRIN2C, GSDME, GTSE1, H1-2, H2AC6, H2AX, H2AZ1, HASPIN, HAVCR1, HELLS, HMGB2, HMGCS1, HMMR, HORMAD2, HOXB8, HRH1, HTR1B, IDI1, IL13RA2, IL1B, IQGAP3, KANK4, KCNJ14, KIF11, KIF14, KIF15, KIF18B, KIF20A, KIF22, KIF23, KIF2C, KIF4A, KIFC1, KLHL34, KNL1, KNTC1, KRT80, KSR2, LCTL, LDLR, LIPG, LIX1L, LMCD1, LMNB1, LMO1, LOX, LOXL1, LRR1, LRRC8C, LSAMP, LSS, MAD2L1, MATN4, MCC, MCM2, MCM3, MCM4, MCM5, MCUB, ME3, MELK, MGAT4C, MGAT5B, MIS18A, MMP13, MMP9, MTFR2, MTHFD2, MTUS2, MXD3, MYB, MYBL1, MYBL2, NCAPG, NCAPG2, NCAPH, NDC80, NDNF, NEK2, NEK6, NEMP1, NID2, NOS2, NOTUM, NUF2, OIP5, OLFML3, ORC1, ORC6, OSGIN1, OSMR, P4HA3, PAICS, PALM2AKAP2, PAMR1, PARPBP, PBK, PCDHB6, PCLAF, PCNA, PDGFRA, PID1, PLA2G3, PLCE1, PLCL2, PLK1, PLK4, PMCH, POLE, POLQ, PPRC1, PRC1, PRR11, PRRG4, PRRX2, PRSS23, PSMC3IP, PTPRZ1, PTTG1, RAD51, RAD51AP1, RAD54B, RAD54L, RASSF9, RBM44, RECQL4, REXO5, RFC3, RGS2, RGS20, RHBDL3, RHOB, RIPOR2, RMI2, RNASEH2C, RORA, RSKR, RTKN2, RUMY1, RUNX2, SACK1D, SACS, SAMD14, SAPCD2, SASS6, SCNN1B, SCNN1G, SEC31B, SERPINE1, SGO1, SHCBP1, SHISA8, SHOX2, SKA3, SLC12A5, SLC16A14, SLC30A4, SLC4A5, SLC5A3, SLC9C2, SMC2, SNAI2, SOCS3, SPC24, SPC25, SPDL1, SPEG, SPINK5, SPMIP1, SPSB4, STK31, STMN1, STOX1, STX11, STX1B, SUV39H1, SYNGR4, TACC3, TENM4, TFPI2, TGFB2, TGIF2, TIAM1, TIMP3, TK1, TMEM74, TONSL, TOP2A, TPD52L1, TPX2, TRAIP, TSSK2, TTK, TUB, TUBA1B, TUBB, TUBB2B, TUBB4B, UBE2C, UBQLN1, UCMA, UHRF1, UNG, VIM, WDR62, WDR64, WNT3, ZACN, ZBED2, ZCCHC12, ZMYND15, ZNF132, ZPLD1, ZWILCH

Column: 12863_2024_1284_MOESM21_ESM.xlsx-downregulated-Unnamed_1
Genes (161): ABCC2, ACSL5, AIF1L, ALPL, APOL5, ARHGEF6, ASIC1, ATG10, AVPR2, BATF2, C5orf58, CAMK1D, CAMK2B, CARMIL2, CASP12, CCL20, CCN2, CD70, CEND1, CGREF1, CIART, CKB, CLIC2, CMPK2, CNGA1, COL5A3, CSF1, CTSE, CYP24A1, CYP26A1, DSEL, DTX4, DZIP1, E2F2, EGFLAM, EMP1, EPS8L3, EVA1C, EVX1, EXOC3L4, FGFBP1, GATA6, GDPD2, GFRA1, GPR4, GPX2, GRHL3, HCAR2, HENMT1, HERC5, HPSE, HRCT1, IDO2, IFI35, IFIT1, IL7R, INKA2, ISG15, ITPR1, KCNG3, KCNJ16, KCNJ2, KIF27, KLF15, LCK, LMO7, LYPD6, MAP3K21, MAT1A, MBNL3, MEIOB, MEST, MSC, MT1E, MT2A, MX1, MYLK, MYO3A, NBR1, NEBL, NEIL3, NEURL1B, NEURL3, NFIX, NUB1, NXPH2, OASL, OLFM3, OLFML2A, P2RX2, PALM3, PARVB, PDE4B, PEG10, PIF1, PIK3R5, PINLYP, PIP5KL1, PIR, PIWIL4, PLAAT4, PLAU, PLXNA4, PLXNC1, PMP22, POU3F2, PPM1E, PPM1K, PRRT4, PSMB8, PSMB9, PSTPIP1, PTGR1, RAB27B, RAB37, RBMX, RFLNB, RIPOR3, RNF213, RTKN, SCGN, SCN2B, SELENOM, SERPINB9, SFTA2, SH2D4A, SLC2A3, SLC30A1, SLC44A2, SLC60A1, SLC6A12, SLITRK4, SPINK6, SSTR1, STK17A, STK32C, SULF1, SUSD2, SYCP2, TAC3, TBXAS1, TIMP1, TMEM171, TMOD1, TMPRSS11F, TNFRSF1B, TNFSF13, TP53I3, TRIM14, TSPAN2, TTYH2, UBE2QL1, UGT8, VAV1, VGLL1, YBX2, ZCCHC24, ZEB1, ZFHX4, ZNF296, ZNF599

Column: 12863_2024_1284_MOESM21_ESM.xlsx-downregulated-Unnamed_2
Genes (132): AASDH, AASS, ACP3, ALDH1A3, ALOX15B, AMIGO2, ANLN, APBB1, AQP2, ASPNAT, ATRNL1, AUNIP, B3GALT5, BASP1, C1QL3, C1R, CALHM1, CCDC88A, CCL2, CD302, CD40, CELF4, CENPU, CKMT1A, CLDN16, CNN2, COL12A1, COPZ2, CTNND2, CXCL10, CYBRD1, DAPK2, DGAT2, DHX58, DNAAF4, E2F8, EBF4, EDIL3, EIF4E3, ELAPOR2, ENO2, ENPEP, ETV7, EXOC3L1, FABP3, FADS6, FAR2, FSCN1, FST, GABRG1, GAS6, GBP1, GHR, GJB2, GJC1, GLT1D1, GPRC5B, GRIP2, GRM8, GSC2, HECW1, HOXB5, HOXD10, HOXD3, HOXD4, HOXD9, IDO1, IFIT3, IGFBP4, JAM3, JPH1, KCNK6, KHDRBS3, KIF1A, LARP6, LBP, LONRF2, LRP12, LURAP1, MAPK4, MAPRE2, MGAM2, MGST1, MLPH, MSX2, NLRC5, NOG, NOVA1, NRP1, PACSIN1, PALS1, PALS2, PAQR7, PARP15, PCOLCE, PCSK6, PDE7B, PECR, PGLYRP1, PHETA2, PHKA2, PIMREG, PYGO1, RAD21L1, RASGRP2, RCN1, RHOJ, RIPPLY3, RNF128, RSAD2, SBSPON, SCUBE3, SGCE, SH3TC2, SLC16A6, SLC22A17, SLC38A5, SLIT2, SP5, STAT4, STRA6, TMPRSS13, TNFRSF14, TNIP3, TTC39B, TTLL7, UCP2, UGT1A6, VEPH1, VWDE, ZNF135, ZNF8

Column: 12863_2024_1284_MOESM21_ESM.xlsx-TOP20_up-DEGs_only_subset_C_17; 12863_2024_1284_MOESM21_ESM.xlsx-TOP20_up-DEGs_only_subset_D_17
Genes (17): ABCA8, AFP, ALDOB, APCDD1L, BAAT, CA1, CERS3, CHGB, CPVL, DSG1, GPA33, HAO2, HMGCS2, SLC10A2, SLC28A3, SLC5A1, TSPAN5

Column: 12863_2024_1284_MOESM21_ESM.xlsx-TOP20_down-DEGs_only_subset_C_9
Genes (9): ALDH1A3, ATRNL1, DNAAF4, FREM2, LARP6, PECR, PHETA2, SBSPON, TFPI2

Column: 12863_2024_1284_MOESM21_ESM.xlsx-TOP20_down-DEGs_only_subset_D_9
Genes (9): BASP1, GSC2, IDO1, IFIT1, RNF128, SGCE, SULF1, TMPRSS13, VGLL1

Column: 12863_2024_1284_MOESM21_ESM.xlsx-TOP20_down-DEGs_common_in_subsets_C_and_D_11
Genes (11): ACP3, CKMT1A, GABRG1, HOXB5, KHDRBS3, KIF1A, MAPK4, TTLL7, UCP2, ZNF135, ZNF8

Column: 12863_2024_1284_MOESM32_ESM.xlsx-gene_list_cell_junctions-AOC1
Genes (294): ABI2, ACTB, ACTG1, ADAM10, ADAM15, ADCYAP1R1, ADD1, AFDN, AHI1, AJAP1, AJM1, AJUBA, ALOX15B, AMOT, AMOTL1, AMOTL2, ANK3, ANXA1, ANXA2, APC, ARHGAP17, ARHGAP24, ARHGEF2, ARVCF, ASH1L, BAIAP2, BAIAP2L1, BMPR2, C1QTNF5, CAMSAP3, CCDC85A, CCDC85B, CCDC85C, CCND1, CD99L2, CDC42EP1, CDC42EP4, CDCA3, CDH1, CDH10, CDH11, CDH12, CDH13, CDH15, CDH17, CDH18, CDH19, CDH2, CDH20, CDH22, CDH24, CDH26, CDH3, CDH4, CDH5, CDH6, CDH7, CDH8, CDH9, CDHR3, CDK4, CEACAM1, CGN, CGNL1, CLDN1, CLDN10, CLDN11, CLDN12, CLDN14, CLDN15, CLDN16, CLDN17, CLDN18, CLDN19, CLDN2, CLDN20, CLDN22, CLDN23, CLDN24, CLDN25, CLDN3, CLDN34, CLDN4, CLDN5, CLDN6, CLDN7, CLDN8, CLDN9, CLMP, CNN3, CNOT12, CRB1, CRB2, CRB3, CTNNA1, CTNNA2, CTNNA3, CTNNB1, CTNND1, CTNND2, CXADR, CYTH1, CYTH2, CYTH3, DAG1, DLG1, DLG2, DLG3, DLG4, DLG5, DLL1, DSC2, DSP, ECT2, EFNA5, EFNB2, EIF4G2, EPB41L4B, EPB41L5, EPCAM, EPHA2, EPHA4, EPPK1, ESAM, EZR, F11R, FAT2, FBF1, FER, FERMT2, FLOT1, FLOT2, FMN1, FRMD4A, FRMD4B, FRMD5, FRMD6, FRMPD2, FRS2, FZD5, GJA1, HMCN1, IGSF21, IGSF5, ILDR1, ILDR2, ITGA6, JAG1, JAM2, JAM3, JAML, JCAD, JUP, KIFC3, KLHL24, KRT18, LAMA3, LDB3, LIMD1, LIN7A, LIN7B, LIN7C, LLGL1, LLGL2, LMO7, LSR, LYN, MAGI1, MAGI2, MAGI3, MAPK15, MARVELD2, MARVELD3, MICALL2, MPDZ, MPP3, MPP4, MPP7, MSN, MTDH, MXRA8, MYH9, MYO1E, NDRG1, NECTIN1, NECTIN2, NECTIN3, NECTIN4, NEXN, NF2, NHERF4, NHS, NIBAN2, NOTCH1, NPHP1, NPHP4, OCEL1, OCLN, OXTR, PAK4, PALS1, PARD3, PARD3B, PARD6A, PARD6B, PARD6G, PARK7, PATJ, PDCD6IP, PDLIM1, PDLIM2, PDLIM3, PDLIM4, PDLIM5, PDLIM7, PDZD11, PGM5, PIP5K1C, PKN2, PKP1, PKP2, PKP3, PKP4, PLEKHA7, PLPP3, PLXDC1, PMP22, POF1B, POPDC1, PPP1CA, PPP1R9B, PRICKLE4, PRKCI, PRKCZ, PTPRK, PTPRM, PVR, RAB10, RAB13, RAP2B, RAP2C, RAPGEF2, RDX, RHOA, RIGI, RND1, RPGRIP1L, S100A11, SAPCD2, SCRIB, SDCBP, SH3BP1, SHROOM1, SHROOM2, SHROOM3, SHROOM4, SIPA1L3, SMAD7, SNAP23, SORBS1, SPTBN4, SSX2IP, STRN, STXBP6, SYMPK, SYNM, SYNPO, TBCD, TGFBR1, TJAP1, TJP1, TJP2, TJP3, TLN1, TMEM204, TMEM47, TMOD3, TNK2, TRAF4, TRIM29, TRPV4, TSPAN33, UBN1, USP53, VAPA, VASP, VCL, VEGFA, VEZT, WNK3, WNK4, WTIP, YBX3, ZYX

Column: 12863_2024_1284_MOESM32_ESM.xlsx-gene_list_cell_polarity-ABL1
Genes (228): ABL2, ACTB, ACTR2, ACTR3, ALPK2, AMOT, AMOTL1, AMOTL2, ANK1, ANKFN1, AQP1, ARF4, ARF6, ARFGEF1, ARHGAP35, ARHGEF11, ATN1, BCCIP, BRSK1, BRSK2, CAMSAP3, CAP1, CAP2, CARMIL2, CCL19, CCL21, CCL4, CCR7, CD3G, CDC42, CDC42BPB, CDH5, CDK5RAP2, CDX2, CENPA, CKAP5, CLASP1, CLASP2, CLIC4, CORO7, CRB1, CRB2, CRB3, CRK, CRKL, CRTAM, CTNNA1, CYP26B1, CYRIB, CYTH1, CYTH3, DCTN1, DIAPH3, DLG1, DLG2, DLG3, DLG4, DLG5, DOCK2, DOCK7, DOCK8, DST, DYNLT1, ENKD1, EPHB1, ERBIN, EZR, FAM89B, FAT1, FBF1, FBXW11, FERMT1, FEZ1, FGF10, FGF13, FLOT2, FOXF1, FOXJ1, FRMD4A, FRMD4B, FSCN1, FSCN2, FSCN3, GATA3, GBF1, GJA1, GOLPH3, GPSM1, GPSM2, GSK3B, GSN, HDAC3, HES1, HES5, HTT, IFT20, IGF1R, ILK, INPPL1, INSC, ITGB1, JAM3, KANK1, KAT5, KCNJ8, KIAA1614, KIF20B, KIF25, KIF26B, KIF2C, KIF3A, KRIT1, LAMA1, LHX2, LIN7A, LIN7B, LIN7C, LLGL1, LLGL2, LMNA, MAD2L1, MAP1B, MAP4, MAP7, MAPRE1, MARK2, MCPH1, MISP, MOS, MPP7, MSN, MTCL1, MYH9, MYO18A, MYO9A, NCKAP1L, NDC80, NDE1, NDEL1, NEK3, NHERF1, NPHP3, NSFL1C, NUMA1, OOEP, OPHN1, PAFAH1B1, PALS1, PARD3, PARD3B, PARD6A, PARD6B, PARD6G, PARVA, PARVB, PARVG, PATJ, PAX6, PDCD6IP, PDLIM1, PDZD11, PHLDB2, PKD1, PKHD1, PLEKHG3, PLK1, PRICKLE1, PRKCI, PRKCZ, PTK2, PTK7, RAB10, RAB11FIP2, RAC1, RAC3, RACK1, RAP1B, RHOA, RHOBTB1, RHOBTB2, RHOG, RHOJ, RHOQ, RHOU, RHOV, RICTOR, RIPOR2, ROCK1, ROCK2, RPGRIP1L, RUFY3, SAPCD2, SCRIB, SDCCAG8, SFRP5, SH3BP1, SHH, SHTN1, SIPA1, SIPA1L3, SLC9A1, SLC9A6, SNX27, SPAG5, SPDL1, SPINT2, SPN, SPRY1, SPRY2, STK11, STK25, SYNE4, TCF15, TCIRG1, TEK, TRAF3IP2, TTC8, UBXN2B, UST, WDPCP, WDR1, WEE1, WNT11, WNT5A, WNT7A, WNT7B, WWC1, ZW10

Column: 12863_2024_1284_MOESM32_ESM.xlsx-gene_list_cell_ECM-POLDIP2
Genes (385): ABI3BP, ABL1, ACER2, ACTG1, ACTN1, ACTN2, ACTN3, ACTN4, ACVRL1, ADA, ADAM15, ADAM17, ADAM9, ADAMTS12, ADAMTS13, ADAMTS9, AGR2, AJAP1, AJUBA, AKIP1, ALOX15, ANGPT1, ANGPT2, ANGPTL3, ANTXR1, AP1AR, APOA1, APOD, ARHGAP6, ARHGEF7, ARL2, ARPC2, ATP1B2, ATXN3, AXL, BCAM, BCL2, BCL2L11, BCL6, BCR, BRAF, BST1, C1QBP, CALR, CAMSAP3, CARMIL1, CASK, CASS4, CCDC80, CCL21, CCL25, CCL28, CCL5, CCN1, CCN2, CCN3, CCR7, CD34, CD36, CD3E, CD44, CD63, CD96, CDC42, CDH11, CDH13, CDK5, CDK6, CDKN2A, CEACAM6, CIB1, CLASP1, CLASP2, COL13A1, COL16A1, COL17A1, COL1A1, COL26A1, COL3A1, COL5A3, COL8A1, CORO1A, CORO1C, CORO2B, CRK, CRKL, CSF1, CSPG5, CTNNB1, CTTN, CX3CL1, CXCL13, CYP1B1, DAB2, DAG1, DAPK3, DDR1, DEFB118, DISC1, DLC1, DMD, DMP1, DMTN, DOCK1, DOCK5, DPP4, DUSP22, DUSP3, ECM2, EDA, EDIL3, EFEMP2, EFNA1, EFNA5, EGFL6, EGFLAM, EMILIN1, EMILIN2, EMP2, EPB41L5, EPDR1, EPHA1, EPHA2, EPHA3, EPHA8, EPHB1, EPHB3, EXT1, FAM107A, FAT2, FBLN1, FBLN2, FBLN5, FBN1, FER, FERMT1, FERMT2, FERMT3, FGA, FGB, FGG, FGL1, FLNA, FMN1, FN1, FOXC2, FOXF1, FREM1, FUT1, FYB2, FZD4, FZD7, GAS6, GBP1, GCNT2, GFUS, GPM6B, GREM1, GSK3B, HAS2, HOXA7, HOXD3, HPSE, HRG, HSD17B12, HTN1, ICAM1, IFT74, ILK, ITGA1, ITGA10, ITGA11, ITGA2, ITGA2B, ITGA3, ITGA4, ITGA5, ITGA6, ITGA7, ITGA8, ITGA9, ITGAD, ITGAE, ITGAL, ITGAM, ITGAV, ITGAX, ITGB1, ITGB1BP1, ITGB2, ITGB3, ITGB4, ITGB5, ITGB6, ITGB7, ITGB8, JAG1, JAK2, JAM3, JUP, KANK1, KDR, KIF14, L1CAM, LAMA5, LAMB1, LAMC1, LDB1, LIF, LIMCH1, LIMS1, LIMS2, LPXN, LYN, LYPD3, LYVE1, MACF1, MADCAM1, MAP4K4, MDK, MELTF, MERTK, MICALL2, MINK1, MKLN1, MMP12, MMP14, MMRN1, MSLN, MUC1, MUC4, MYADM, MYF5, MYO1G, MYOC, NCKAP1L, NDNF, NEDD9, NEXMIF, NF1, NF2, NID1, NID2, NOTCH1, NPNT, NRP1, NTN4, OLFM4, ONECUT1, ONECUT2, OTOA, P2RY12, P4HB, PARVA, PARVB, PARVG, PDE3B, PDGFB, PDPN, PEAK1, PHLDB2, PIEZO1, PIK3CB, PIK3CG, PIK3R1, PIP5K1A, PKD1, PKHD1, PKP2, PLAU, PLET1, PLG, PLPP3, PODXL, POPDC1, POSTN, PPARD, PPFIA1, PPFIA2, PPM1F, PREX1, PRKCE, PRKCZ, PRKX, PTEN, PTK2, PTK2B, PTPN11, PTPN6, PTPRA, PTPRJ, PTPRK, PTPRO, PXN, RAB1A, RAC1, RAC2, RAC3, RADIL, RASA1, RCC2, RELL2, RET, RHOA, RHOD, RIN2, ROCK1, ROCK2, RRAS, RREB1, RSU1, S100A10, SDC4, SEMA3E, SERPINE1, SFRP1, SFRP2, SGCE, SIGLEC1, SKAP1, SLC9A1, SLK, SMAD3, SMAD6, SNAI2, SNED1, SORBS1, SORBS3, SPOCK1, SPOCK2, SPRY4, SRC, SRCIN1, SRF, SRGAP2, ST6GAL1, STK4, STON1, STRC, SVEP1, SWAP70, SYK, TACSTD2, TAOK2, TBCD, TECTA, TEK, TESC, TESK1, TESK2, TGFB2, THBS1, THBS3, THSD1, THY1, TIAM1, TIMM10B, TLN1, TMEM8B, TNN, TNXB, TRIOBP, TRIP6, TRPM7, TSC1, TTYH1, TYRO3, UNC13D, UTRN, VAMP3, VCAM1, VCL, VEGFA, VIT, VTN, VWA2, VWC2, VWF, WASHC2C, WDPCP, WHAMM, WNK1, WNT1, WNT4, ZYX
